Source: Rummagene, which extracts columns of genes from supplementary tables. Genes are given as human symbols even where the study used another organism, and not in the table's order.

Genes (2438): AAK1 AAMP AARS1 ABCA10 ABCA3 ABHD12 ABHD14A-ACY1 ABHD17B ABHD2 ABL1 ABL2 ACAA1 ACAA2 ACACA ACER3 ACLY ACOX3 ACP3 ACSBG1 ACSF2 ACSL4 ACSL6 ACTB ACTG1 ACTR2 ACVR1B ACVR2B ACVRL1 ADAM19 ADAM9 ADAR ADARB1 ADCY3 ADD1 ADD3 ADGRB2 ADIPOR2 ADNP2 ADO ADPRS ADRM1 ADSS2 AEBP2 AFAP1 AFF1 AFF4 AGAP3 AGO1 AGO3 AGO4 AGPAT3 AGPAT4 AHCY AHCYL1 AHNAK AIP AKAP13 AKAP6 AKAP8L AKAP9 AKIRIN2 AKT1S1 AKT2 ALDH18A1 ALDH1A2 ALG10B ALG2 ALKBH5 ALMS1 ALYREF AMDHD2 AMFR AMMECR1 AMOT AMOTL2 ANKFY1 ANKLE2 ANKRD11 ANKRD12 ANKRD27 ANKRD40 ANKRD52 ANKS6 ANP32A ANPEP AP1B1 AP1G1 AP1G2 AP1S1 AP2B1 AP2M1 AP2S1 AP3M1 APBB2 APC APEX1 APH1A APP APPBP2 APRT AQP4 AREL1 ARF6 ARFGEF2 ARHGAP1 ARHGAP19 ARHGAP21 ARHGAP23 ARHGAP29 ARHGAP31 ARHGAP32 ARHGAP35 ARHGAP5 ARHGDIA ARHGEF12 ARHGEF15 ARHGEF40 ARHGEF6 ARID1A ARID1B ARID5B ARIH2 ARK2C ARL16 ARL5B ARL6IP1 ARL8A ARLN ARPP19 ARRDC3 ARRDC4 ASAH1 ASAP2 ASCC3 ASF1B ASH1L ASMT ASMTL ASNS ASNSD1 ASPH ASPM ATE1 ATF6B ATF7 ATF7IP ATG5 ATL3 ATM ATMIN ATN1 ATP13A1 ATP13A3 ATP1A1 ATP1B1 ATP2A2 ATP2C1 ATP5F1A ATP5F1B ATP5F1D ATP5MJ ATP5PO ATP6AP2 ATP6V1B2 ATP6V1C1 ATP9A ATRX ATXN1 ATXN1L ATXN2L ATXN7 ATXN7L3 ATXN7L3B AURKB AUTS2 AVL9 AXL AZIN1 B3GNT5 B4GALNT3 B4GALT1 B4GALT2 B4GAT1 BABAM1 BACC1 BAHCC1 BAHD1 BAZ2A BBS2 BCAR1 BCAS1 BCAT1 BCL11A BCL2 BCL2L11 BCL9 BDKRB2 BEND6 BHLHE22 BIRC3 BIRC6 BLOC1S6 BLTP1 BLTP2 BLVRB BMP4 BMPR2 BNIP2 BNIP3L BOK BRCA1 BRD1 BRD2 BRD4 BRPF3 BRSK1 BRSK2 BSDC1 BSG BSN BTAF1 BTF3L4 BTG1 BTG2 BTRC BUB1 BUB3 BZW1 C11orf24 C14orf119 C19orf25 C1QBP C1orf35 C21orf58 C22orf42 C2CD2 C3orf70 C5orf15 C6orf120 C6orf47 C6orf62 C8orf33 CACNA2D4 CAD CADM1 CALM1 CALM3 CALR CALU CAMKK2 CAMTA2 CAND1 CANT1 CAP1 CAPN1 CAPN15 CAPRIN1 CARD10 CASKIN1 CASP3 CAV1 CAV2 CAVIN1 CBFB CBL CBLL1 CBR3 CBS CBX2 CBX3 CBX5 CBX6 CBX7 CC2D1A CC2D1B CCAR1 CCAR2 CCDC102B CCDC117 CCDC14 CCDC180 CCDC186 CCDC43 CCDC50 CCDC6 CCDC71L CCDC88C CCN2 CCNA2 CCNB1 CCND1 CCND2 CCNG1 CCPG1 CCSAP CCT2 CCT3 CCT4 CCT5 CCT7 CD164 CD2AP CD2BP2 CD4 CD47 CD59 CD63 CD74 CD9 CDC25A CDC25B CDC25C CDC27 CDC40 CDC42BPA CDC42EP1 CDC42EP2 CDC50A CDC5L CDC7 CDC73 CDCA4 CDCA5 CDCA7 CDCP1 CDH13 CDK1 CDK13 CDK16 CDK17 CDK19 CDK2 CDK2AP2 CDK4 CDK5RAP2 CDKN1A CDKN1B CDKN2A CDKN2AIP CDR2L CDV3 CEBPZOS CELF1 CELF2 CELSR2 CEMIP CENPB CENPM CEP250 CEP350 CEP43 CEP55 CEP68 CEP72 CEP76 CEP89 CEP97 CERK CERS2 CFAP97 CFD CFL1 CHAMP1 CHCHD10 CHCHD5 CHD1 CHD1L CHD2 CHD3 CHD9 CHDH CHIC1 CHMP7 CHORDC1 CHST1 CHST12 CHTF18 CIB1 CIC CIPC CIRBP CISH CIT CITED2 CITED4 CIZ1 CKAP4 CKB CLEC16A CLIP4 CLK2 CLN6 CLNK CLPTM1L CLPX CLTC CLUH CMBL CMIP CMKLR1 CMTM3 CMTM4 CMTM6 CMTR2 CNIH1 CNNM4 CNOT1 CNOT12 CNOT2 CNOT4 CNOT6 CNOT9 COA3 COG6 COG8 COIL COL12A1 COL18A1 COL19A1 COL6A1 COLGALT1 COMMD1 COMMD8 COPG1 COPG2 CORO1C CORO2B COX11 CPA4 CPD CPSF7 CPT1A CPT2 CRAMP1 CREB3L2 CREBBP CREBL2 CRKL CRMP1 CRTAP CRTC2 CRTC3 CRY2 CRYBG1 CRYBG3 CSDE1 CSNK1A1 CSNK1D CSNK1E CSNK1G3 CSNK2A1 CSNK2A2 CSRNP2 CSTF3 CTBP1 CTCF CTDNEP1 CTDSP2 CTDSPL2 CTNNA1 CTNNB1 CTNNBIP1 CTNND1 CTSB CTSD CTSH CTTN CTXN1 CUL5 CUTA CUX1 CXCL12 CXCL5 CXXC1 CYB561 CYB5B CYB5R4 CYBRD1 CYRIB CYSTM1 CYTH3 CZIB DAD1 DAGLA DAP DAP3 DAZAP2 DBI DBNL DCAF10 DCAF13 DCAF7 DCAF8 DCHS1 DCLRE1B DCP1A DCTD DCTN5 DDA1 DDAH1 DDHD1 DDOST DDX18 DDX3X DDX47 DDX49 DDX51 DDX6 DEDD DEF8 DEK DERL1 DEUP1 DGAT1 DGCR2 DGKE DHCR24 DHTKD1 DHX15 DHX30 DHX57 DIAPH1 DICER1 DIPK1B DIRAS1 DKK2 DKK3 DLC1 DLG5 DLGAP4 DLGAP5 DMAC2L DMPK DMTF1 DNAAF5 DNAJA3 DNAJB1 DNAJB12 DNAJB14 DNAJC5 DNASE2 DND1 DNLZ DNMT3A DNTTIP1 DOCK6 DOCK8 DOCK9 DOT1L DPF1 DPF2 DPH3 DPP9 DPYSL5 DSC3 DSG2 DSP DTX3 DUS1L DUSP1 DUSP11 DUSP16 DUSP5 DUSP8 DVL1 DYNC1H1 DYNC1I2 DYNC2H1 DYNLL2 DYRK1B DYRK2 E2F1 E2F3 E2F4 EARS2 ECHDC1 EEF1A1 EEF1A2 EEF1D EEF2 EEIG1 EFCAB7 EFHD1 EGFR EGR1 EHD2 EHF EIF1 EIF2AK4 EIF2S3 EIF3B EIF3H EIF4A1 EIF4E2 EIF4EBP2 EIF4G1 EIF4G2 EIF4G3 EIF4H ELAVL1 ELAVL4 ELF3 ELF4 ELK4 ELMO2 ELMOD3 ELOA EMC1 EMC3 EMD EMG1 EML4 EMP2 ENDOD1 ENSA ENTPD4 ENTREP3 EP300 EPHA4 EPHA7 EPHB4 EPM2AIP1 EPN1 EPOR ERBB2 ERCC1 ERF ERG28 ERGIC3 ERH ERICH1 ERN1 ESPL1 ESR1 ESRRA ESYT1 ETF1 ETHE1 ETS1 ETS2 EVC EVI5 EWSR1 EXD2 EXO1 EXOC1 EXOC6 EXOC7 EXOC8 EXOSC10 EXOSC6 EXTL3 FADD FADS3 FAM120A FAM120AOS FAM120B FAM120C FAM168A FAM168B FAM193B FAM204A FAM20B FAM222B FAM78A FAM89B FANCD2 FAR1 FASN FAU FBL FBLIM1 FBLN1 FBXL19 FBXL4 FBXL8 FBXO28 FBXO3 FBXO34 FBXO45 FBXO46 FBXW11 FBXW2 FBXW5 FBXW7 FCGRT FDFT1 FDXR FECH FEM1A FEN1 FEZ1 FGF2 FGFR1OP2 FGFR2 FGFR3 FGFRL1 FICD FIP1L1 FITM2 FKBP15 FKBP1B FKBP8 FKBP9 FLNA FLNB FLNC FLOT1 FLRT2 FLT1 FMNL3 FN1 FNDC1 FNDC3B FOS FOSL2 FOXC1 FOXK1 FOXK2 FOXM1 FOXP1 FOXP2 FRMD6 FTL FURIN FUS FYRD1 FZD1 FZD4 FZD5 FZD8 G3BP1 G6PD GABARAP GABBR1 GAD1 GALNT2 GAN GANAB GAPVD1 GARS1 GAS1 GAS2L1 GAS7 GBA2 GCC2 GCLC GCN1 GCSAM GDAP2 GDI1 GET1 GFAP GFER GFM1 GFPT1 GFRA1 GGNBP2 GGPS1 GHITM GID4 GIGYF1 GIGYF2 GIMAP6 GINS1 GIT1 GJD2 GLE1 GLIS2 GLMN GLS GLUL GLYR1 GMEB1 GMFB GMPPB GMPS GNAO1 GNAS GNB1 GNB5 GNG12 GNL3L GOLGA3 GOLGA7 GOLGB1 GOLIM4 GOPC GORASP1 GOSR2 GOT1 GPATCH2L GPATCH8 GPBP1L1 GPC6 GPD2 GPR137 GPR3 GPRC5A GPRIN1 GPSM1 GPX4 GRAMD1A GRAP2 GRIA1 GRIN2B GRINA GRIPAP1 GRSF1 GSDMD GSE1 GSK3B GSN GSR GSS GTF2A1 GTF2B GTF3C1 GTF3C2 GTF3C3 GTPBP10 GTPBP3 GUCD1 H1-4 H1-6 H2AC13 H2AC17 H2AC25 H2AX H2BC15 H2BC21 H2BC4 H2BC5 H2BC6 H2BC8 H3-3B H3C10 H3C14 H3C15 H4C14 H4C5 H6PD HACD3 HAP1 HAPSTR1 HAS3 HAX1 HCFC1 HCFC1R1 HCLS1 HDAC2 HDAC7 HDDC2 HDDC3 HDGF HDGFL2 HEATR5B HECTD1 HECTD3 HEG1 HELZ HERC1 HERPUD2 HES4 HEXA HEXIM1 HGSNAT HIF1A HIF1AN HIPK1 HIVEP1 HIVEP2 HLA-E HLF HMG20A HMGA1 HMGCS1 HMGXB3 HNF1B HNRNPA0 HNRNPA1 HNRNPA2B1 HNRNPAB HNRNPC HNRNPD HNRNPH1 HNRNPH2 HNRNPK HNRNPM HNRNPU HNRNPUL1 HNRNPUL2 HOMER2 HOXA7 HOXA9 HOXB4 HOXC10 HOXC6 HPCA HPRT1 HRH2 HS2ST1 HS6ST1 HS6ST3 HSD17B12 HSP90AA1 HSP90B1 HSPA12A HSPA1A HSPA4 HSPA5 HSPA8 HSPD1 HTT HUWE1 HYAL2 HYOU1 IARS1 IBA57 ICA1L ICE1 IDI1 IER5 IFNG IFT43 IFT57 IGF1R IGF2 IGF2BP1 IGFBP4 IGFBP5 IKZF5 IL11 IL1A ILF2 ILF3 IMP3 IMPDH1 ING5 INO80 INO80E INPP4B INPP5J INPPL1 INSIG1 INSR INTS14 IP6K1 IP6K2 IPO9 IRF1 IRF2BP2 IRF2BPL IRF3 IRGQ IRS1 IRS2 IRS4 ISL2 ISOC2 IST1 ISYNA1 ITGA11 ITGB1 ITGB5 ITPK1 ITPKB ITPRID2 ITSN2 JAK1 JAK2 JARID2 JMJD1C JMJD4 JMY JPH1 JPT1 JPT2 JRK JUN JUNB KARS1 KAT6A KAT7 KBTBD8 KCNJ11 KCNMA1 KCTD12 KCTD15 KCTD17 KCTD2 KDELR1 KDM2A KDM3B KDM4A KDM5A KDM5B KDM5C KDM6A KDM6B KDSR KHSRP KIAA0040 KIAA0232 KIAA0319L KIAA0513 KIAA0930 KIAA1549 KIAA1671 KIAA2013 KIF18B KIF1A KIF1B KIF1C KIF21A KIF23 KIF3A KIF5B KLC2 KLF10 KLF11 KLF12 KLF3 KLF6 KLF9 KLHDC3 KLHL11 KLHL15 KLHL18 KLHL26 KLHL5 KMT2A KMT2B KMT2C KMT2D KMT2E KNDC1 KPNA4 KPNA6 KPNB1 KRABD3 KRIT1 KTI12 L2HGDH LAMA4 LAMA5 LAMC1 LANCL1 LARP1 LARP4 LARS2 LASP1 LATS1 LATS2 LBR LCOR LCORL LCP1 LDHA LDHB LDOC1 LECT2 LENG8 LEPR LEPROTL1 LIG3 LIMD2 LIMK1 LIN7C LITAF LLPH LMAN1 LMBR1 LMBR1L LMF2 LMNB2 LMO4 LMTK2 LMX1B LNPEP LNPK LONP1 LONRF1 LONRF2 LONRF3 LOX LOXL2 LPAR6 LPCAT2 LPIN3 LPL LRFN1 LRFN5 LRP10 LRRC32 LRRC40 LRRC41 LRRC42 LRRC47 LRRC58 LRRC59 LRRC8A LRRC8C LRRK1 LSAMP LSG1 LSM12 LSM14A LSS LTAP1 LTB4R2 LTBP2 LTBP4 LUC7L3 LUZP1 LY6K LYL1 LYN LYRM2 LYSMD3 LZTFL1 MAEA MAF1 MAGED1 MAGEH1 MAGI1 MAGI2 MAL2 MAML1 MAML2 MAP1A MAP1B MAP3K11 MAP3K14 MAP3K3 MAP3K5 MAP3K6 MAP3K7 MAP3K9 MAP4 MAPK14 MAPK4 MAPK6 MAPK7 MAPK8IP2 MAPKAPK2 MAPKBP1 MARCHF3 MARCKSL1 MARK2 MARS1 MASP1 MAST2 MAT2A MATR3 MAVS MAZ MBD1 MBD6 MBNL1 MBOAT7 MBTPS1 MCAT MCCC2 MCL1 MCM5 MCM7 MCMBP MCRIP1 MCUR1 MDC1 MDFIC MDGA1 MDM2 MDM4 MECOM MECP2 MED10 MED12L MED13L MED16 MED24 MED29 MED8 MEF2A MEF2D MEGF6 MEGF8 MEIS2 MEPCE METRNL METTL14 METTL22 METTL9 MEX3C MEX3D MFAP3 MFAP3L MFGE8 MFSD6 MGAT4A MGMT MGRN1 MIB1 MICAL2 MICU2 MID1 MIDN MIEF1 MIER2 MIF MIMS1 MINK1 MKI67 MKNK2 MLEC MLLT6 MLXIP MMP14 MMP16 MMP2 MMRN2 MOB1A MOB2 MOB3A MPDU1 MPI MPPE1 MPRIP MPZL1 MRFAP1 MRM1 MRPL16 MRPL27 MRPL4 MRPL52 MRPS2 MRPS31 MRPS5 MRTFA MSANTD2 MSH2 MSH3 MSI2 MSL3 MSN MT1E MT1M MTA2 MTAP MTCL2 MTDH MTF1 MTFR1L MTHFD1L MTMR4 MTPAP MTR MTREX MTRFR MTURN MTX3 MVB12B MVK MXI1 MYADM MYC MYH9 MYL6 MYL9 MYLIP MYLK MYLK2 MYNN MYO18A MYO1C MYO1E MYO5A MYO9A MYPOP N4BP2L2 NAA10 NAA50 NAA60 NACA NACC1 NAE1 NAP1L1 NAP1L4 NAP1L5 NARS1 NARS2 NAV1 NBR1 NCAM1 NCEH1 NCK2 NCKAP1 NCKAP5L NCOA2 NCOA5 NCOR1 NCSTN NDN NDRG4 NDST1 NDUFA10 NDUFA2 NDUFA7 NDUFA8 NDUFAF4 NDUFAF6 NDUFS8 NDUFV2 NECAB1 NECAB3 NECTIN1 NEDD4L NEDD8 NEIL3 NEK4 NEK6 NEK7 NEK9 NENF NES NET1 NF1 NFAT5 NFATC2 NFATC3 NFE2L1 NFE2L2 NFIB NFKBIA NHERF1 NHSL3 NICN1 NID1 NIN NIPA2 NIPSNAP1 NISCH NKRF NKTR NLN NLRC3 NME4 NOCT NOL9 NOP10 NOS3 NOTCH1 NOTCH2 NOTCH3 NOVA1 NOVA2 NPC2 NPDC1 NPFFR1 NPLOC4 NPRL2 NPTN NPTX1 NQO1 NR1H2 NR2F2 NR2F6 NREP NRIP1 NRM NRP1 NSD1 NSD2 NSD3 NSUN5 NUAK1 NUBP1 NUCKS1 NUDCD1 NUDCD3 NUDT21 NUDT3 NUFIP2 NUMB NUP133 NUP153 NUP160 NUP210 NUP43 NUP58 NUP62 NUP93 NXF1 NYNRIN OAF OCRL ODC1 OGA OGDH OGG1 OGT OLR1 OPA1 OPCML ORAI2 OTUD4 OTUD5 OTX1 OXA1L OXLD1 OXR1 P2RY11 PABIR1 PABPC1 PABPN1 PACS1 PACS2 PAF1 PAFAH1B1 PAFAH1B2 PAICS PAIP2B PALM2AKAP2 PALM3 PALS1 PAN3 PANK2 PANK3 PANX2 PAPPA PARD6B PARP1 PARP11 PARP4 PARP9 PASK PBX1 PBX2 PCBP1 PCDH10 PCDH19 PCDH8 PCDH9 PCNX2 PCNX3 PCSK6 PCYT1A PDCD11 PDCD1LG2 PDE10A PDE3A PDE7A PDHA1 PDIK1L PDK1 PDLIM1 PDP1 PDP2 PDS5B PDSS2 PDXDC1 PDZD11 PEA15 PEAR1 PEG3 PERP PEX11B PEX14 PEX26 PFKL PFKP PGAM5 PGAP4 PGBDF PGK1 PGM2L1 PGS1 PHACTR2 PHC3 PHF10 PHF12 PHF13 PHF19 PHF2 PHF20 PHF20L1 PHLDA1 PHLDB1 PHLDB2 PHLPP2 PI4K2A PI4KA PICALM PIGG PIGN PIGW PIK3CB PIK3R3 PIM1 PIM2 PIM3 PINK1 PINLYP PIP4K2B PITPNA PKD1 PKD2 PKM PKN1 PKN3 PKP4 PLA2G12A PLAAT3 PLAG1 PLAGL2 PLBD2 PLCG1 PLEKHA8 PLEKHB1 PLEKHB2 PLEKHF2 PLEKHG2 PLEKHG3 PLEKHH3 PLEKHM1 PLEKHM2 PLEKHO2 PLOD1 PLPP1 PLS3 PLXNA1 PMEPA1 PML PMM2 PNISR PNMT PNPLA8 PNPO PNRC1 POGZ POLA1 POLR1D POLR2A POLR2D POLR3A POLR3H POM121 POMP POU2F1 POU4F1 PPIG PPL PPM1A PPM1F PPM1G PPM1K PPP1CA PPP1CB PPP1CC PPP1R10 PPP1R11 PPP1R12A PPP1R15A PPP1R16A PPP1R3D PPP2R1B PPP2R2A PPP2R3A PPP4R2 PPP5C PPP6R1 PPRC1 PPT2 PRAG1 PRC1 PRCC PRDM1 PRDM4 PRDX6 PRELID3B PREPL PRKAB2 PRKACB PRKAR1B PRKCI PRKDC PRMT2IP PRMT6 PROB1 PROSER3 PRPF19 PRPF8 PRR14L PRR15 PRRC1 PRRC2A PRRC2C PRRG1 PRSS12 PRSS23 PRUNE1 PSAP PSAT1 PSD3 PSD4 PSMA2 PSMA4 PSMA7 PSMD10 PSMD11 PSMD8 PSME3IP1 PSMG2 PSMG4 PSRC1 PTBP1 PTBP3 PTCD3 PTDSS1 PTGFRN PTK2 PTMS PTOV1 PTP4A1 PTPA PTPN14 PTPN3 PTPN4 PTPRA PTPRF PTPRK PTX4 PUM1 PUS3 PXDN PXN PYGB QARS1 QKI QSOX1 QTRT1 RAB11A RAB11FIP1 RAB11FIP3 RAB11FIP4 RAB11FIP5 RAB14 RAB21 RAB22A RAB34 RAB39B RAB3IP RAB4B RAB5B RAB5C RAB8B RABGEF1 RABGGTB RABL6 RAC1 RAC3 RACK1 RAD54L2 RAD9A RAF1 RALBP1 RAN RANBP1 RANBP2 RAP2C RAPGEF2 RAPGEF4 RASA1 RASIP1 RAVER1 RBBP4 RBBP7 RBFOX2 RBL1 RBM12 RBM15B RBM18 RBM23 RBM27 RBM33 RBM4 RBM47 RBM4B RBMS2 RBPJ RC3H1 RC3H2 RCAN1 RCC1 RCC2 RCN2 RCN3 RECQL4 RELA REPIN1 RETREG2 REV3L REXO4 RFK RFX7 RGL2 RGMB RGP1 RHBDD3 RHEBL1 RHOB RHOBTB1 RHOBTB3 RHOC RHOV RIC1 RICTOR RIF1 RIMOC1 RIN2 RIOK2 RIPK2 RIT1 RLF RLIM RMND5A RMND5B RNASEH1 RNF11 RNF111 RNF114 RNF138 RNF149 RNF169 RNF208 RNF213 RNF215 RNF220 RNF40 RNF41 RNF44 RNPEP RORB RPA2 RPAP1 RPL11 RPL13A RPL15 RPL22 RPL24 RPL28 RPL3 RPL36 RPL37A RPL41 RPL8 RPLP1 RPLP2 RPN2 RPP14 RPP40 RPRM RPS14 RPS19 RPS25 RPS6KB1 RPS8 RREB1 RRM2 RRN3 RRP7A RSBN1L RSRP1 RTL10 RTN4 RUFY2 RUNX1 RUSC1 RXRA S100A6 S100PBP S1PR1 SACK1B SACK1D SACK1H SAMD4B SAMD8 SAMD9L SAP130 SAP18 SAP30BP SAR1A SASH1 SBF1 SBF2 SBNO1 SBNO2 SCAF1 SCAF4 SCAMP2 SCAMP4 SCAMP5 SCARB1 SCD SCML1 SCML2 SCP2 SCRN1 SCRN2 SCYL1 SDCBP SEC11A SEC16A SEC24A SEC24C SEC61A1 SEC61G SEC63 SECISBP2L SELENON SEMA3F SEMA4A SEMA6B SENP3 SENP6 SERF2 SERINC1 SERPINH1 SERTAD3 SERTAD4 SESN1 SESN2 SET SETD1A SETD1B SETD2 SETD5 SETD7 SETDB1 SETX SF1 SF3A1 SF3A2 SF3B3 SF3B4 SFRP1 SFT2D2 SFXN2 SGCB SGMS2 SGPL1 SH2B1 SH2B3 SH3BP2 SH3BP5 SH3D19 SH3PXD2B SH3TC2 SHE SHMT2 SHOC2 SIGIRR SIN3A SIPA1L3 SIRAL2 SIRPA SIRT1 SIX4 SKA2 SKI SKIL SKP1 SLA SLAIN1 SLAMF7 SLC11A2 SLC12A8 SLC16A1 SLC19A1 SLC20A1 SLC20A2 SLC22A23 SLC23A2 SLC24A2 SLC25A10 SLC25A13 SLC25A23 SLC25A3 SLC25A36 SLC25A39 SLC27A4 SLC29A2 SLC30A7 SLC35A2 SLC35A4 SLC35B4 SLC35D2 SLC35F6 SLC38A1 SLC38A10 SLC38A2 SLC38A3 SLC38A7 SLC39A1 SLC39A11 SLC39A6 SLC3A2 SLC41A1 SLC44A1 SLC4A8 SLC5A6 SLC6A6 SLC6A8 SLC71A1 SLC7A1 SLC7A2 SLC7A6 SLC8A1 SLC9A1 SLF2 SLIT2 SLK SLTM SMAD2 SMAD3 SMAD4 SMAP1 SMARCAD1 SMARCAL1 SMARCC1 SMARCD1 SMARCD2 SMARCD3 SMG1 SMG5 SMG8 SMIM13 SMIM14 SMIM7 SMO SMOC1 SMYD4 SNAPC3 SNIP1 SNN SNRPD1 SNRPN SNTB2 SNX12 SNX25 SOCS5 SOCS7 SON SOS1 SOWAHC SOX18 SOX4 SOX7 SP100 SPAG9 SPATA13 SPATA2 SPDEF SPECC1L SPEN SPHK2 SPIRE1 SPRED1 SPRING1 SPRTN SPRY1 SPRYD3 SPTAN1 SPTBN1 SPTBN2 SPTLC2 SRCAP SREBF2 SRF SRGAP1 SRPK2 SRPRA SRRD SRRM2 SRRT SRSF1 SRSF10 SRSF6 SRSF9 SSH1 SSH2 SSR1 SSRP1 SSU72 ST6GALNAC6 STAG2 STAM2 STARD4 STARD7 STAT2 STAT4 STAT6 STC2 STING1 STK16 STK24 STK25 STK4 STK40 STRADB STRN3 STX16 STX3 STX6 STXBP1 SUB1 SUCO SUGT1 SUMO3 SUN1 SUN2 SUPT16H SV2A SVIP SYAP1 SYMPK SYNCRIP SYNE2 SYT11 SYTL2 SZRD1 TACC1 TACC3 TAF10 TAF15 TAF5L TAGLN TAGLN2 TANC2 TAOK1 TAOK2 TAP2 TAPBP TARDBP TBC1D13 TBC1D14 TBC1D16 TBC1D22A TBC1D25 TBC1D9 TBCD TBKBP1 TBL1XR1 TBR1 TCAF1 TCEA3 TCERG1 TCF20 TCF7L2 TCTN1 TDP2 TEAD2 TEAD3 TENM3 TENT4A TENT5C TERF2 TES TET3 TEX2 TEX261 TEX30 TFAP2C TFEB TFIP11 TFPI TFRC TGFB1 TGFBI TGFBR1 TGFBR2 TGIF2 TGM2 TGOLN2 THAP11 THOC2 TICRR TIE1 TIGAR TIMM10B TIMM21 TIMP2 TINAGL1 TIPARP TLE3 TLN1 TLNRD1 TM2D2 TM9SF3 TMBIM6 TMCC1 TMED4 TMED8 TMEM109 TMEM11 TMEM129 TMEM144 TMEM154 TMEM164 TMEM177 TMEM178B TMEM181 TMEM196 TMEM237 TMEM25 TMEM250 TMEM258 TMEM59 TMEM63A TMEM64 TMEM65 TMEM70 TMEM94 TMEM97 TMOD3 TMX1 TMX3 TNC TNFAIP1 TNFRSF10B TNFRSF14 TNK2 TNKS2 TNPO1 TNPO2 TNPO3 TNRC6A TNRC6B TNRC6C TOB2 TOM1L2 TOMM20 TOMM34 TOP1 TOR1AIP2 TP53 TP53INP1 TPI1 TPM4 TPR TPRG1 TRAF4 TRAF7 TRAK1 TRAK2 TRAM1 TRAM2 TRAPPC4 TRAPPC5 TRIB1 TRIB2 TRIB3 TRIM11 TRIM23 TRIM25 TRIM28 TRIM65 TRIM71 TRIO TRIP13 TRPC4AP TRPS1 TRPV3 TSC1 TSC2 TSC22D1 TSC22D2 TSC22D3 TSKU TSLIG3A TSPAN14 TSPAN3 TSPO TSPYL1 TSPYL2 TST TTC3 TTC8 TTC9 TTF1 TTLL11 TTLL4 TTLL5 TTLL7 TTYH3 TUBA1B TUBA1C TUBB TULP4 TVP23B TWNK TXLNA TXNL1 TXNRD1 TYK2 U2AF1 U2SURP UBA1 UBA52 UBAP2 UBAP2L UBC UBE2B UBE2C UBE2D3 UBE2G1 UBE2J1 UBE2K UBE2L3 UBE2Q1 UBE2R2 UBE3B UBE3C UBN2 UBQLN1 UBQLN2 UBR1 UBR5 UCHL5 UCK2 UGCG UGGT1 UGT2B11 UGT8 UHMK1 ULK1 UNC13A UNC5B UNC80 UNK UPF1 URGCP USF3 USP1 USP18 USP2 USP21 USP22 USP3 USP31 USP32 USP34 USP36 USP40 USP48 USP49 USP54 UTRN VAMP2 VAPB VARS1 VARS2 VASP VAT1 VCP VCPIP1 VEGFA VEZF1 VGLL3 VHL VKORC1 VLDLR VMA21 VPS13C VPS26B VTA1 WAPL WARS1 WASF2 WASL WBP2 WDFY1 WDFY3 WDHD1 WDR20 WDR26 WDR3 WDR35 WDR4 WDR6 WDR82 WDR89 WDR90 WDTC1 WIPF2 WIZ WNK1 WRAP73 WRNIP1 WWC3 WWTR1 XKR6 XPO1 XPO4 XPO5 XPO6 XPO7 XPOT XRN1 XRN2 XTBD1 YEATS2 YES1 YIPF4 YIPF6 YKT6 YLPM1 YRDC YTHDF1 YTHDF3 YWHAB YWHAG YWHAH YWHAQ YWHAZ YY1 ZBED4 ZBTB18 ZBTB21 ZBTB3 ZBTB33 ZBTB34 ZBTB37 ZBTB38 ZBTB39 ZBTB4 ZBTB42 ZBTB6 ZBTB7A ZC3H11A ZC3H12C ZC3H18 ZC3H4 ZC3H7B ZCCHC14 ZCCHC18 ZCCHC2 ZDHHC14 ZDHHC18 ZDHHC23 ZDHHC9 ZFAND3 ZFAND5 ZFHX3 ZFP1 ZFP36L2 ZFP91 ZFR ZFYVE16 ZFYVE19 ZFYVE21 ZIC1 ZIC2 ZMAT2 ZMAT3 ZMYM3 ZMYND8 ZNF107 ZNF121 ZNF142 ZNF146 ZNF16 ZNF189 ZNF200 ZNF207 ZNF217 ZNF24 ZNF254 ZNF264 ZNF274 ZNF275 ZNF281 ZNF292 ZNF324 ZNF331 ZNF335 ZNF337 ZNF362 ZNF382 ZNF395 ZNF398 ZNF428 ZNF43 ZNF460 ZNF507 ZNF512B ZNF514 ZNF516 ZNF574 ZNF580 ZNF585A ZNF592 ZNF600 ZNF609 ZNF611 ZNF613 ZNF615 ZNF621 ZNF652 ZNF664 ZNF700 ZNF703 ZNF704 ZNF710 ZNF711 ZNF717 ZNF740 ZNF746 ZNF749 ZNF763 ZNF768 ZNF77 ZNF776 ZNF791 ZNF827 ZNF84 ZNF850 ZNF92 ZNFX1 ZP3 ZRANB2 ZRSR2 ZSCAN2 ZSWIM1 ZSWIM6 ZSWIM9 ZYX
Column: MOL2-19-2038-s006.xlsx-miRNA_targets-geneId

Paper: PMC12234381 (part 1 of 2)
